Paper: PMC7133743
Gene lists read by software from the paper's tables and supplementary files (Rummagene). Names were converted to human gene symbols, whatever the organism studied; row order is not kept.

Column: supp_mcs.a004762_Supplemental_Tables.xlsx-ST001_variant_table-gene_symbol
Caption: Supplemental Material
Genes (127): ADCK2, AFM, AGPS, AHDC1, ANK2, ANKRD33, ANO3, APC, ARHGEF28, ARID2, ARMH3, ASPSCR1, ATP11A, BARHL2, BLM, BRCA2, BRDT, CABP7, CACNA1D, CASP5, CCND1, CENPI, CEP43, CHRD, CHSY3, CYLC1, DAGLA, DCDC2, DDOST, DDX10, DEFB135, DLGAP3, DNAH9, DNMT3B, EFHC1, EGFR, ENTREP1, ERICH6B, FAM8A1, FCGR3A, FES, FLNC, FOXP1, FUS, GABARAPL1, GFRAL, GPR50, GRIN3B, GSR, HBB, HEY1, IFT140, IL21R, INPP5E, KLHL14, KRT76, KRTAP10-7, KRTAP16-1, LAGE3, LOXHD1, LRRC32, LYST, MAGEC1, MAP3K1, MLH3, MLXIP, MST1, NAA25, NDN, NDUFA9, NHSL3, NMUR2, NOPCHAP1, OR51E1, OR51S1, OR52N5, PCDHB1, PIK3CB, PITX2, PLXNC1, PML, POF1B, PRRT2, PTEN, PTPRB, QKI, RAP1GDS1, RBM45, RBM5, RPL10, RPTN, RUFY2, RUNX1, SETD1A, SETD2, SIGLEC12, SLC25A45, SLC41A1, SLC9A1, SLC9A4, SLITRK6, SMAD3, SPAG4, SPPL2B, SSTR4, STK38, TAC1, TATDN1, TBC1D31, TFG, TGFBI, TGOLN2, TP53, TRIM24, TRRAP, TTC39A, TUBB8, USP48, VEPH1, WDR87, XDH, XPNPEP2, ZFHX3, ZFP37, ZNF239, ZNF749, ZSCAN22
